Gene lists read by software from the paper's tables and supplementary files (Rummagene). Names were converted to human gene symbols, whatever the organism studied; row order is not kept.

Genes (765): ABCC1 ABCC2 ABHD15 ACAA1 ACP6 ACSM3 ADAP1 ADCY9 ADGRG1 ADGRG6 AEN AFAP1L2 AFF3 AGO1 AGO4 AGPAT1 AHCYL2 AHNAK AHNAK2 AKR1C1 AKR1C2 AKR1C3 AKT1 ALAD ALCAM ALDH3A1 ALDOC ALG3 ALPK2 AMBRA1 AMOTL2 AMPH ANKHD1 ANKRD13A ANKRD13B ANKRD2 ANKRD46 ANLN AOPEP AP3S2 APBA1 APCDD1L AQP11 ARFIP1 ARHGAP26 ARHGAP31 ARHGEF19 ARID3A ARID5B ARK2N ARL13B ARMC6 ARMC9 ARNT2 ARPIN ARPP19 ARSL ARVCF ASAH1 ASCC1 ASS1 ATP6V1C1 ATXN7 AVL9 B3GAT3 B4GALNT4 B4GALT2 BAD BCAM BCL2L11 BCL3 BCL6 BEAN1 BEND6 BFSP1 BICC1 BIN3 BIVM BMF BMP1 BMP4 BMP5 BRI3BP BUB1 C1RL C2CD2 C3orf62 C6orf120 C6orf62 CA13 CA2 CACNB3 CALB1 CALHM3 CALM3 CAMK1D CARD10 CBX5 CCBE1 CCDC184 CCDC28A CCDC32 CCDC80 CCDC85B CCDC9B CCM2 CCN2 CCNB1IP1 CCNG2 CD52 CDK2 CDK2AP2 CDK5 CDK5RAP1 CDKN1A CEP15 CEP170 CEP19 CERS6 CFAP20 CFL1 CHIC1 CHPF2 CHST14 CLDN12 CLDND1 CLIC3 CLIP3 CMIP CMTM3 CNEP1R1 CNN2 CNOT6 COL1A1 COL5A1 COL7A1 COL8A1 COPS8 COQ2 CPA4 CPEB2 CPEB3 CPS1 CPSF1 CREB3L1 CRELD2 CRISPLD2 CRLF1 CRLF3 CRNKL1 CRY2 CRYAB CRYBG1 CRYBG2 CS CTBP2 CTXN1 CUTC CXADR CXorf38 CYB561 CYB561D1 CYLD DAB2 DAPK1 DARS2 DBP DCAF12L1 DCLK1 DCP2 DDIT4 DEDD DGKE DGKZ DHRS1 DHRS3 DICER1 DIO2 DIS3L DKK1 DLG5 DNAJC18 DNAJC5 DNAJC6 DNM3 DOCK2 DOCK6 DOK4 DPF1 DPYSL2 DPYSL4 DTD2 DUSP14 DUSP16 DVL1 DVL2 DYNC1LI2 DYSF EAF1 ECE1 ECM1 EDN1 EDN2 EEF1AKMT2 EEF1AKMT3 EFNA3 EGFL7 EHBP1L1 EHD4 EIF2AK3 EIF3B ELOVL7 EMD EMG1 ENOX2 ENPP4 ENTPD5 EPAS1 EPHA2 EPN2 ERCC6 ERMP1 ESR1 ETFRF1 ETS1 ETV4 F2 F2RL1 F3 FABP3 FADS2 FAM131A FAM222B FANCD2 FANK1 FAS FAT3 FBLIM1 FBXO10 FFAR4 FGF18 FGFR2 FGFRL1 FHIP2B FHL2 FILIP1L FNDC3A FNDC4 FOSL2 FOXO1 FOXS1 FRAT2 FSD1 FSTL1 FSTL3 FXYD6 FZD1 FZD5 GABARAPL1 GALE GALNT10 GALNT12 GAN GBA2 GDF11 GDPD5 GFOD1 GFRA1 GGA1 GINM1 GINS2 GINS4 GLI1 GLIPR2 GLIS3 GLRX5 GNAI2 GNAQ GNB1 GNG11 GPC6 GPR173 GPR21 GPRC5A GPRC5C GPT2 GPX1 GRAMD2B GRK5 GRN GSG1 GUCY1A2 GXYLT1 HAUS6 HDHD2 HDHD5 HES1 HEY1 HGSNAT HIP1R HIRIP3 HK2 HLA-DMB HLA-F HLX HMGA2 HMGB3 HOGA1 HOXA1 HOXA5 HOXB9 HOXC9 HPCAL1 HRH1 HS3ST1 HSD11B2 HSPA4L HSPB8 IAH1 ID2 IDS IFI27L2 IFRD1 IFT88 IGFBP5 IGFBP6 IGSF3 IL11RA IL1RAP IL6R IMPA1 INHBE INTS13 IQSEC1 ITGA2 ITGB6 IWS1 JAK3 JUN KALRN KANSL3 KATNAL1 KCNJ16 KCTD17 KCTD2 KDELR3 KIF3B KIF3C KIT KLF7 KLHL5 KMT2D KPNA5 KRCC1 KRT7 KRT80 KRT81 KRT86 L1CAM L3HYPDH LAMB2 LAMB3 LASP1 LBH LBR LDLRAD4 LFNG LGALS8 LIFR LIMK2 LMBRD2 LMCD1 LMTK1 LONRF1 LOXL1 LOXL2 LPAR3 LPIN1 LPXN LRATD1 LRATD2 LRIG1 LRRC17 LRRC61 LYPLA2 LZTR1 MACROD2 MANSC1 MAP3K7CL MAP3K9 MAP4K4 MAP7D2 MAPK11 MAPK9 MARCKS MARCKSL1 MAT2B MATN2 MATN3 MCOLN3 MDGA1 MEGF6 METTL26 MFAP1 MFAP5 MICAL2 MIIP MLEC MLLT11 MNS1 MRPL39 MSX1 MTMR1 MTMR4 MUC1 MXRA5 MXRA7 MYC MYEOV MYH10 MYL5 MYLIP MYOM3 NAB1 NADK NAGPA NATD1 NBPF11 NCDN NCEH1 NCK2 NCKAP5L NDRG1 NDRG4 NEK2 NEK7 NEK8 NES NETO2 NEURL1 NFIC NFS1 NHLRC3 NHSL1 NID2 NIPAL3 NIPSNAP1 NKAIN4 NLK NNMT NOL4L NOVA2 NPR3 NR1H3 NREP NRP1 NTAQ1 NUAK1 NUAK2 NUDT11 NXNL2 NXPE3 ODF2L OLFML2A OPN3 ORAI2 OXLD1 OXTR P4HA1 PADI1 PADI3 PARD3B PARP16 PARP3 PCDH19 PDE1C PDGFB PDK1 PDLIM7 PDP2 PDPR PEA15 PEF1 PEG10 PELI2 PEX11B PFKFB2 PHF10 PHF19 PHLDB2 PIANP PIF1 PIGX PIK3CD PKDCC PKMYT1 PLA2G15 PLAGL2 PLAT PLAU PLCXD2 PLEKHA2 PLEKHA4 PLEKHA7 PLEKHG5 PLEKHO2 PLLP PLOD3 PLXNA3 PNMA2 PNP POC1A POLR3H PPARG PPP1R12B PPP1R14B PPP4C PREX2 PRICKLE2 PRKAG1 PRKCSH PRNP PROCR PRPSAP2 PSG1 PSMD5 PSRC1 PTBP2 PTGIS PTPRB PTPRJ PUDP PXMP2 PYCR1 QNG1 RAB11FIP1 RAB15 RAB27A RAB27B RAB32 RAB38 RALBP1 RAP1GAP RAP2C RARRES2 RASGEF1A RASSF2 RBM24 RBMS2 RBPMS2 RCC2 RERE REXO5 RGS17 RHBDD2 RHOBTB1 RIMS4 RIN1 RIN2 RNF144B RNFT1 RRAD RRP8 RSL24D1 RTL8A RTL8C RTN1 RTN2 RUBCN RUSC2 RYK S1PR1 SACK1H SALL2 SCD5 SCML1 SCML2 SDC4 SDHAF2 SEC14L2 SEC61A2 SELENOW SEPTIN1 SEPTIN8 SERPINE1 SESN1 SETD5 SEZ6L2 SFXN2 SGPP2 SGSM2 SH3BP4 SH3PXD2A SH3TC2 SHF SIM2 SIPA1L3 SIRAL1 SIRPA SLC11A2 SLC12A5 SLC20A1 SLC22A2 SLC22A23 SLC23A2 SLC25A13 SLC25A16 SLC35A4 SLC36A1 SLC38A12 SLC39A14 SLC39A3 SLC41A1 SLC4A11 SLC4A8 SLC6A6 SLC75A1 SLC7A11 SLC7A7 SLC9A8 SLCO4A1 SLIT2 SMARCD1 SMG6 SNRPN SOX4 SPARC SPC25 SPOPL SPSB2 SPTLC1 SPTLC3 SRF SRGAP3 SRM SRPK2 SS18L2 ST3GAL2 ST3GAL4 ST6GAL1 STAT2 STC1 STK40 STRADB STT3B SUFU SUMF1 SUMF2 SUSD1 SYN2 SYNC SYNGR3 SYNJ2 SYTL2 TACSTD2 TAF2 TAF6L TAGLN TASP1 TBC1D2B TBC1D5 TBCEL TBK1 TCP11L1 TCTN1 TCTN2 TDG TEAD4 TEF TEX2 TFPI2 TGFB1I1 TGFBI TGIF2 TGOLN2 THBS1 THBS3 THOC3 THRB TIMM17B TIMP2 TINAGL1 TLE3 TLE4 TLK2 TM4SF1 TM7SF2 TMEM144 TMEM167A TMEM170A TMEM217 TMEM222 TMEM41A TMEM45A TMEM59L TMEM87B TMX4 TNFAIP2 TNFRSF11B TNFSF10 TNNT1 TNS3 TP53INP1 TP53INP2 TPD52L2 TPM1 TRAF3 TRAF7 TRAM2 TRAPPC10 TRIM22 TRIM37 TRIM68 TSC22D4 TSPAN10 TSPAN14 TSPAN18 TSPYL4 TTC21B TTLL3 TUFT1 TULP3 TWF1 TXNRD1 TXNRD3 U2AF1 UBE2J1 UBFD1 UBR1 USP14 USP16 VAMP3 VAMP7 VEGFA VEPH1 VEZF1 VSIR WBP1L WDR1 WDR6 WEE1 WNT2B WNT5A WNT7A XRCC1 YBEY YIPF2 YOD1 ZBED2 ZBTB34 ZBTB37 ZBTB46 ZDHHC8 ZMAT3 ZNF114 ZNF25 ZNF253 ZNF395 ZNF419 ZNF430 ZNF566 ZNF599 ZNF721 ZNF784 ZYX
Column: mmc4.xlsx-DEG_1_5FC_padj_0_05_799-symbol

Genes (764): ABCC1 ABCC2 ABHD15 ACAA1 ACP6 ACSM3 ADAP1 ADCY9 ADGRG1 ADGRG6 AEN AFAP1L2 AFF3 AGO1 AGO4 AGPAT1 AHCYL2 AHNAK AHNAK2 AKR1C1 AKR1C2 AKR1C3 AKT1 ALAD ALCAM ALDH3A1 ALDOC ALG3 ALPK2 AMBRA1 AMOTL2 AMPH ANKHD1 ANKRD13A ANKRD13B ANKRD2 ANKRD46 ANLN AOPEP AP3S2 APBA1 APCDD1L AQP11 ARFIP1 ARHGAP26 ARHGAP31 ARHGEF19 ARID3A ARID5B ARK2N ARL13B ARMC6 ARMC9 ARNT2 ARPIN ARPP19 ARSL ARVCF ASAH1 ASCC1 ASS1 ATP6V1C1 AVL9 B3GAT3 B4GALNT4 B4GALT2 BAD BCAM BCL2L11 BCL3 BCL6 BEAN1 BEND6 BFSP1 BICC1 BIN3 BIVM BMF BMP1 BMP4 BMP5 BRI3BP BUB1 C1RL C2CD2 C3orf62 C6orf120 C6orf62 CA13 CA2 CACNB3 CALB1 CALHM3 CALM3 CAMK1D CARD10 CBX5 CCBE1 CCDC184 CCDC28A CCDC32 CCDC80 CCDC85B CCDC9B CCM2 CCN2 CCNB1IP1 CCNG2 CD52 CDK2 CDK2AP2 CDK5 CDK5RAP1 CDKN1A CEP15 CEP170 CEP19 CERS6 CFAP20 CFL1 CHIC1 CHPF2 CHST14 CLDN12 CLDND1 CLIC3 CLIP3 CMIP CMTM3 CNEP1R1 CNN2 CNOT6 COL1A1 COL5A1 COL7A1 COL8A1 COPS8 COQ2 CPA4 CPEB2 CPEB3 CPS1 CPSF1 CREB3L1 CRELD2 CRISPLD2 CRLF1 CRLF3 CRNKL1 CRY2 CRYAB CRYBG1 CRYBG2 CS CTBP2 CTXN1 CUTC CXADR CXorf38 CYB561 CYB561D1 CYLD DAB2 DAPK1 DARS2 DBP DCAF12L1 DCLK1 DCP2 DDIT4 DEDD DGKE DGKZ DHRS1 DHRS3 DICER1 DIO2 DIS3L DKK1 DLG5 DNAJC18 DNAJC5 DNAJC6 DNM3 DOCK2 DOCK6 DOK4 DPF1 DPYSL2 DPYSL4 DTD2 DUSP14 DUSP16 DVL1 DVL2 DYNC1LI2 DYSF EAF1 ECE1 ECM1 EDN1 EDN2 EEF1AKMT2 EEF1AKMT3 EFNA3 EGFL7 EHBP1L1 EHD4 EIF2AK3 EIF3B ELOVL7 EMD EMG1 ENOX2 ENPP4 ENTPD5 EPAS1 EPHA2 EPN2 ERCC6 ERMP1 ESR1 ETFRF1 ETS1 ETV4 F2 F2RL1 F3 FABP3 FADS2 FAM131A FAM222B FANCD2 FANK1 FAS FAT3 FBLIM1 FBXO10 FFAR4 FGF18 FGFR2 FGFRL1 FHIP2B FHL2 FILIP1L FNDC3A FNDC4 FOSL2 FOXO1 FOXS1 FRAT2 FSD1 FSTL1 FSTL3 FXYD6 FZD1 FZD5 GABARAPL1 GALE GALNT10 GALNT12 GAN GBA2 GDF11 GDPD5 GFOD1 GFRA1 GGA1 GINM1 GINS2 GINS4 GLI1 GLIPR2 GLIS3 GLRX5 GNAI2 GNAQ GNB1 GNG11 GPC6 GPR173 GPRC5A GPRC5C GPT2 GPX1 GRAMD2B GRK5 GRN GSG1 GUCY1A2 GXYLT1 HAUS6 HDHD2 HDHD5 HES1 HEY1 HGSNAT HIP1R HIRIP3 HK2 HLA-DMB HLA-F HLX HMGA2 HMGB3 HOGA1 HOXA1 HOXA5 HOXB9 HOXC9 HPCAL1 HRH1 HS3ST1 HSD11B2 HSPA4L HSPB8 IAH1 ID2 IDS IFI27L2 IFRD1 IFT88 IGFBP5 IGFBP6 IGSF3 IL11RA IL1RAP IL6R IMPA1 INHBE INTS13 IQSEC1 ITGA2 ITGB6 IWS1 JAK3 JUN KALRN KANSL3 KATNAL1 KCNJ16 KCTD17 KCTD2 KDELR3 KIF3B KIF3C KIT KLF7 KLHL5 KMT2D KPNA5 KRCC1 KRT7 KRT80 KRT81 KRT86 L1CAM L3HYPDH LAMB2 LAMB3 LASP1 LBH LBR LDLRAD4 LFNG LGALS8 LIFR LIMK2 LMBRD2 LMCD1 LMTK1 LONRF1 LOXL1 LOXL2 LPAR3 LPIN1 LPXN LRATD1 LRATD2 LRIG1 LRRC17 LRRC61 LYPLA2 LZTR1 MACROD2 MANSC1 MAP3K7CL MAP3K9 MAP4K4 MAP7D2 MAPK11 MAPK9 MARCKS MARCKSL1 MAT2B MATN2 MATN3 MCOLN3 MDGA1 MEGF6 METTL26 MFAP1 MFAP5 MICAL2 MIIP MLEC MLLT11 MNS1 MRPL39 MSX1 MTMR1 MTMR4 MUC1 MXRA5 MXRA7 MYC MYEOV MYH10 MYL5 MYLIP MYOM3 NAB1 NADK NAGPA NATD1 NBPF11 NCDN NCEH1 NCK2 NCKAP5L NDRG1 NDRG4 NEK2 NEK7 NEK8 NES NETO2 NEURL1 NFIC NFS1 NHLRC3 NHSL1 NID2 NIPAL3 NIPSNAP1 NKAIN4 NLK NNMT NOL4L NOVA2 NPR3 NR1H3 NREP NRP1 NTAQ1 NUAK1 NUAK2 NUDT11 NXNL2 NXPE3 ODF2L OLFML2A OPN3 ORAI2 OXLD1 OXTR P4HA1 PADI1 PADI3 PARD3B PARP16 PARP3 PCDH19 PDE1C PDGFB PDK1 PDLIM7 PDP2 PDPR PEA15 PEF1 PEG10 PELI2 PEX11B PFKFB2 PHF10 PHF19 PHLDB2 PIANP PIF1 PIGX PIK3CD PKDCC PKMYT1 PLA2G15 PLAGL2 PLAT PLAU PLCXD2 PLEKHA2 PLEKHA4 PLEKHA7 PLEKHG5 PLEKHO2 PLLP PLOD3 PLXNA3 PNMA2 PNP POC1A POLR3H PPARG PPP1R12B PPP1R14B PPP4C PREX2 PRICKLE2 PRKAG1 PRKCSH PRNP PROCR PRPSAP2 PSG1 PSMD5 PSRC1 PTBP2 PTGIS PTPRB PTPRJ PUDP PXMP2 PYCR1 QNG1 RAB11FIP1 RAB15 RAB27A RAB27B RAB32 RAB38 RABGAP1 RALBP1 RAP1GAP RAP2C RARRES2 RASGEF1A RASSF2 RBM24 RBMS2 RBPMS2 RCC2 RERE REXO5 RGS17 RHBDD2 RHOBTB1 RIMS4 RIN1 RIN2 RNF144B RNFT1 RRAD RRP8 RSL24D1 RTL8A RTL8C RTN1 RTN2 RUBCN RUSC2 RYK S1PR1 SACK1H SALL2 SCD5 SCML1 SCML2 SDC4 SDHAF2 SEC14L2 SEC61A2 SELENOW SEPTIN1 SEPTIN8 SERPINE1 SESN1 SETD5 SEZ6L2 SFXN2 SGPP2 SGSM2 SH3BP4 SH3PXD2A SH3TC2 SHF SIM2 SIPA1L3 SIRAL1 SIRPA SLC11A2 SLC12A5 SLC20A1 SLC22A2 SLC22A23 SLC23A2 SLC25A13 SLC25A16 SLC35A4 SLC36A1 SLC38A12 SLC39A14 SLC39A3 SLC41A1 SLC4A11 SLC4A8 SLC6A6 SLC75A1 SLC7A11 SLC7A7 SLC9A8 SLCO4A1 SLIT2 SMARCD1 SMG6 SNRPN SOX4 SPARC SPC25 SPOPL SPSB2 SPTLC1 SPTLC3 SRF SRGAP3 SRM SRPK2 SS18L2 ST3GAL2 ST3GAL4 ST6GAL1 STAT2 STC1 STK40 STRADB STT3B SUFU SUMF1 SUMF2 SUSD1 SYN2 SYNC SYNGR3 SYNJ2 SYTL2 TACSTD2 TAF2 TAF6L TAGLN TASP1 TBC1D2B TBC1D5 TBCEL TBK1 TCP11L1 TCTN1 TCTN2 TDG TEAD4 TEF TEX2 TFPI2 TGFB1I1 TGFBI TGIF2 TGOLN2 THBS1 THBS3 THOC3 THRB TIMM17B TIMP2 TINAGL1 TLE3 TLE4 TLK2 TM4SF1 TM7SF2 TMEM144 TMEM167A TMEM170A TMEM217 TMEM222 TMEM41A TMEM45A TMEM59L TMEM87B TMX4 TNFAIP2 TNFRSF11B TNFSF10 TNNT1 TNS3 TP53INP1 TP53INP2 TPD52L2 TPM1 TRAF3 TRAF7 TRAM2 TRAPPC10 TRIM22 TRIM37 TRIM68 TSC22D4 TSPAN10 TSPAN14 TSPAN18 TSPYL4 TTC21B TTLL3 TUFT1 TULP3 TWF1 TXNRD1 TXNRD3 U2AF1 UBE2J1 UBFD1 UBR1 USP14 USP16 VAMP3 VAMP7 VEGFA VEPH1 VEZF1 VSIR WBP1L WDR1 WDR6 WEE1 WNT2B WNT5A WNT7A XRCC1 YBEY YIPF2 YOD1 ZBED2 ZBTB34 ZBTB37 ZBTB46 ZDHHC8 ZMAT3 ZNF114 ZNF25 ZNF253 ZNF395 ZNF419 ZNF430 ZNF566 ZNF599 ZNF721 ZNF784 ZYX
Column: mmc4.xlsx-DEG_1_5FC_padj_0_05_799-geneID

Genes (483): ABCC1 ACP6 ADAP1 ADCY9 ADGRG1 ADGRG6 AFAP1L2 AFF3 AGO1 AGPAT1 AHCYL2 AHNAK AHNAK2 AKT1 ALCAM ALDH3A1 ALDOC AMBRA1 AMPH ANKRD13A ANKRD13B ANKRD2 ANLN APBA1 APCDD1L ARFIP1 ARHGAP26 ARHGAP31 ARHGEF19 ARID5B ARK2N ARL13B ARNT2 ARPP19 ARVCF ASCC1 B4GALT2 BAD BCAM BCL3 BCL6 BEAN1 BEND6 BICC1 BIN3 BIVM BMP4 BMP5 BRI3BP C1RL CA13 CACNB3 CALB1 CALHM3 CALM3 CAMK1D CARD10 CBX5 CCBE1 CCDC184 CCDC28A CCDC80 CCDC9B CCM2 CCN2 CCNB1IP1 CCNG2 CDK2 CDK2AP2 CDK5 CDK5RAP1 CEP15 CEP170 CERS6 CFAP20 CFL1 CHIC1 CHST14 CLIC3 CLIP3 CMIP CMTM3 CNN2 COL1A1 COL5A1 COL7A1 COL8A1 COPS8 COQ2 CPA4 CPSF1 CREB3L1 CRELD2 CRISPLD2 CRLF1 CRLF3 CRNKL1 CRYAB CRYBG1 CRYBG2 CS CTBP2 CTXN1 CXorf38 DAB2 DCAF12L1 DEDD DGKZ DHRS3 DIO2 DKK1 DLG5 DNAJC5 DNAJC6 DNM3 DOCK2 DOK4 DPF1 DPYSL4 DTD2 DUSP14 DUSP16 DVL1 DYNC1LI2 DYSF EAF1 ECE1 ECM1 EDN1 EDN2 EEF1AKMT2 EFNA3 EGFL7 EHBP1L1 EIF2AK3 EMD ENPP4 EPAS1 EPHA2 EPN2 ERMP1 ESR1 F2 F3 FABP3 FAM131A FAT3 FBLIM1 FGF18 FGFR2 FHL2 FILIP1L FNDC4 FOXS1 FRAT2 FSD1 FSTL1 FSTL3 FXYD6 GABARAPL1 GAN GDF11 GDPD5 GFOD1 GGA1 GINS2 GLI1 GLIPR2 GLIS3 GLRX5 GNAI2 GNAQ GPC6 GPR173 GPR21 GPRC5A GPT2 GRAMD2B GRK5 GSG1 GUCY1A2 HDHD5 HES1 HGSNAT HIRIP3 HK2 HLX HMGB3 HOGA1 HOXA5 HOXB9 HOXC9 HPCAL1 HRH1 HS3ST1 HSD11B2 HSPB8 IFI27L2 IGFBP5 IGFBP6 IL11RA INHBE IQSEC1 ITGB6 IWS1 JAK3 KALRN KANSL3 KATNAL1 KCTD17 KCTD2 KDELR3 KIF3B KIF3C KLF7 KLHL5 KRCC1 KRT7 KRT80 KRT81 KRT86 L1CAM L3HYPDH LAMB2 LAMB3 LASP1 LBH LFNG LIFR LIMK2 LMBRD2 LMCD1 LMTK1 LOXL1 LOXL2 LPIN1 LPXN LRATD2 LRRC17 LYPLA2 MACROD2 MANSC1 MAP3K7CL MAP4K4 MAP7D2 MAPK11 MAPK9 MARCKSL1 MAT2B MATN2 MATN3 MDGA1 MEGF6 MFAP1 MFAP5 MICAL2 MLEC MLLT11 MRPL39 MSX1 MTMR1 MUC1 MXRA7 MYC MYEOV MYH10 MYOM3 NAB1 NATD1 NBPF11 NCK2 NCKAP5L NDRG1 NDRG4 NEK7 NES NETO2 NEURL1 NFIC NHSL1 NIPSNAP1 NKAIN4 NNMT NOL4L NOVA2 NPR3 NREP NTAQ1 NUAK1 NUAK2 NUDT11 NXNL2 NXPE3 OPN3 OXTR P4HA1 PADI1 PADI3 PARD3B PARP3 PCDH19 PDE1C PDGFB PDLIM7 PEA15 PEG10 PELI2 PEX11B PHF19 PHLDB2 PIANP PIK3CD PKDCC PKMYT1 PLA2G15 PLAT PLAU PLCXD2 PLEKHA2 PLEKHA4 PLEKHA7 PLEKHG5 PLEKHO2 PLOD3 PLXNA3 PNMA2 POC1A PPP1R12B PPP4C PRICKLE2 PRKAG1 PRKCSH PRNP PROCR PSG1 PSMD5 PSRC1 PTGIS PTPRB PTPRJ PUDP PXMP2 QNG1 RAB11FIP1 RAB15 RAB27A RAB32 RAB38 RALBP1 RAP1GAP RASGEF1A RASSF2 RBMS2 RCC2 RERE RHBDD2 RHOBTB1 RNF144B RRP8 RSL24D1 RTL8A RTL8C RTN2 RUSC2 RYK S1PR1 SALL2 SCD5 SDC4 SDHAF2 SEC14L2 SELENOW SEPTIN1 SEPTIN8 SERPINE1 SEZ6L2 SFXN2 SGSM2 SH3BP4 SH3PXD2A SHF SIPA1L3 SIRPA SLC12A5 SLC22A2 SLC23A2 SLC36A1 SLC39A14 SLC41A1 SLC4A11 SLC4A8 SLC6A6 SLC75A1 SLC7A11 SMARCD1 SMG6 SOX4 SPARC SPTLC1 SRF SRPK2 ST6GAL1 STAT2 STK40 SUFU SUMF1 SYN2 SYNC SYNGR3 SYTL2 TAF2 TAGLN TASP1 TBC1D2B TBC1D5 TCP11L1 TCTN1 TCTN2 TEAD4 TEF TEX2 TGFB1I1 TGFBI TGIF2 TGOLN2 THBS1 THBS3 THOC3 TIMP2 TLE3 TLE4 TMEM170A TMEM217 TMEM222 TMEM45A TMEM59L TMEM87B TMX4 TNFSF10 TNNT1 TP53INP1 TP53INP2 TPD52L2 TPM1 TRAF3 TRAF7 TRAM2 TRAPPC10 TRIM22 TRIM37 TSC22D4 TSPAN14 TSPAN18 TSPYL4 TTC21B TUFT1 TULP3 TXNRD1 TXNRD3 UBE2J1 UBFD1 USP14 VAMP7 VEGFA VSIR WBP1L WDR1 WDR6 WNT2B WNT5A WNT7A XRCC1 YIPF2 ZBED2 ZBTB46 ZDHHC8 ZNF114 ZNF25 ZNF395 ZNF430 ZNF566 ZNF599 ZNF784
Column: mmc4.xlsx-GSEA_DEG_GOBP-Unnamed_1

Genes (405): ABI3BP ABR ACSM3 ACTBL2 ADGRG1 AFAP1L2 AGPAT1 AGTRAP AK1 AK6 ALAD ALDH3A1 ALG6 ALOX5 AMPD3 ANKRD30B ANP32A AP2A2 APLP2 APOBEC3B APOL1 ARF1 ARF4 ARFGAP2 ARFGEF3 ARHGEF35 ARL2BP ARL5A ARL8A ARPP19 ARVCF ATAD3A ATP9A ATXN2L AVL9 B3GALNT1 B4GALT7 BANF1 BCAM BCLAF1 BMPR1B BPI BTN3A2 BUD23 C10orf90 CAD CAMK2B CAMK2D CAMK4 CAMKMT CC2D1A CCDC32 CCS CDC42 CDK5RAP1 CEP63 CFAP20 CFL1 CHMP2A CHPF2 CHPT1 CHST14 CLMB CLTA CLUH CMC2 CMC4 CNGA3 CNN2 CNRIP1 COL7A1 COL8A1 COPRS CREG1 CRIPT CRYAB CST3 CTDSP1 DAAM2 DAD1 DAP DCUN1D4 DDI1 DDX19B DDX21 DENND11 DES DGKE DNAJB14 DNAJB6 DNAJC24 DNAJC5 DNM3 DTD2 DYNC1LI1 ECM1 EEF2 EIF2S3B ELP4 EMC6 ENO3 ENY2 EPB41L1 EPN2 ERLIN1 ERO1A ERP29 EVA1A EYA4 FAS FBLL1 FGF2 FLNB FMR1 FRK FSTL1 FUBP1 FUOM FUS FYN G6PC3 GANAB GBP1 GBP5 GCC2 GEMIN7 GMPR GNAQ GPATCH4 GPC6 GPR108 GPX2 GRAMD2B GRN GTF2A2 GXYLT1 H1-1 H2BC12 HFE HLA-A HLA-B HLA-C HMGB1 HMOX1 HNRNPC HNRNPDL HNRNPL HPX HSPA1L HSPA8 IAH1 IDH1 IFITM2 ILRUN IMPDH1 INHBA IRS2 ITCH ITGA4 ITGB2 IWS1 JUND KALRN KDELR1 KHDRBS1 KIFAP3 KIT KLC1 KLC2 KLHDC3 KLHL8 KRAS KRT10 KRT18 KRT6C LASP1 LBH LDHD LEPROTL1 LIMD2 LIPT1 LOXL2 LPIN1 LRATD2 LRP5 LRRC45 LRRK1 LSM3 LURAP1 LYRM7 MAN2C1 MAP1A MAPT MEF2A MFF MGST1 MGST2 MICAL2 MKKS MLLT11 MORF4L2 MRPL12 MRPL22 MRPL54 MT-ND5 MYH11 MYL1 MYL6B MYLK2 N4BP2L2 NCBP2 NCBP2AS2 NCK1 NCK2 NECTIN1 NEDD4 NELFA NEU3 NFIB NLRC3 NTAQ1 NXT1 OSBP OSTM1 PAPSS1 PAQR3 PARD3 PARVB PCBP1 PCBP2 PCBP3 PCDHB2 PCNX4 PDIA3 PEX11B PGGT1B PIGBOS1 PIKFYVE PIP4P1 PLCZ1 PLEC PLGRKT PLP2 PLSCR4 PMM1 PPP1CA PPP2CA PPP2CB PPT2 PRDX1 PREX2 PRKCA PRKCI PRKCSH PRPF40A PRPS1L1 PRR5L PRUNE2 PSG4 PTGIS PTP4A1 PTPRJ PTPRQ PTTG1IP PUS3 PXMP2 QARS1 RAB10 RAB3D RAB5IF RAB6A RAB6B RABGAP1 RABIF RAC1 RACK1 RAPGEFL1 RASL11A RAVER1 RFLNB RGPD8 RHBDD1 RNF115 RNF126 RNF130 RNF17 ROR1 RPL22 RPL24 RPL27A RPL30 RPL34 RPLP1 RPP25L RPS28 RTL8A RTN4 RUNX2 SART3 SCAMP4 SCD5 SCOC SDHAF4 SEC16A SEC31A SELENOH SEMA3B SERPINA7 SFT2D3 SGMS2 SH3BP4 SLC1A1 SLC20A1 SLC23A2 SLC25A14 SLC25A46 SLC39A14 SLC41A2 SLC7A11 SLC7A6OS SLITRK3 SMARCD1 SMIM20 SMO SMYD4 SNCG SNTA1 SOCS7 SORBS1 SOX5 SPAG9 SPCS1 SPPL2C SPTBN1 SRSF3 SRSF4 SRSF6 STK25 STMN2 STON1 STRN SYPL1 TACC1 TACC2 TBC1D2B TDRD12 TGFB1I1 TGFB3 TLK1 TM9SF1 TMA7 TMED4 TMEM106C TMEM129 TMEM138 TMEM160 TMEM177 TMEM53 TMSB10 TMUB1 TNRC6C TRIM22 TRIR TSPAN13 TTBK2 TTC39A TTYH3 TUBA1C TUBA4A TUBB TUBB2A TUBB3 TUBB4A TUSC2 TWF1 TXNRD1 TYW3 UAP1 UBE2E1 UBE2E2 UGCG UMAD1 UNC119B USP1 USP11 USP14 VAMP7 VAV3 VKORC1 VMA21 WNT8A WSB2 YBX3 YJU2B YTHDF2 YWHAB YY2 ZBTB47 ZFAND6 ZNF146 ZNF280D ZNF395 ZNF460 ZNF529 ZNF706
Column: mmc4.xlsx-DEP__1_5FC_p_0_05_421-ID; mmc4.xlsx-GSEA_DEP_GOBP-Unnamed_1

Genes (71): ACSM3 ADGRG1 AFAP1L2 AGPAT1 ALAD ALDH3A1 ARPP19 ARVCF AVL9 BCAM CCDC32 CDK5RAP1 CFAP20 CFL1 CHPF2 CHST14 CNN2 COL7A1 COL8A1 CRYAB DGKE DNAJC5 DNM3 DTD2 ECM1 EPN2 FAS FSTL1 GNAQ GPC6 GRAMD2B GRN GXYLT1 IAH1 IWS1 JUN KALRN KIT LASP1 LBH LOXL2 LPIN1 LRATD2 MICAL2 MLLT11 NCK2 PARD3B PEX11B PREX2 PRKCSH PTGIS PTPRJ PXMP2 RAP1GAP RTL8A SCD5 SGSM2 SH3BP4 SLC20A1 SLC23A2 SLC39A14 SLC7A11 SMARCD1 TBC1D2B TGFB1I1 TRIM22 TWF1 TXNRD1 USP14 VAMP7 ZNF395
Column: mmc4.xlsx-Overlapping_71-Overlapping

Genes (25): ADGRG1 ARVCF BCAM CCDC32 CFAP20 CFL1 CNN2 COL7A1 COL8A1 DNM3 ECM1 FSTL1 GPC6 KALRN KIT LOXL2 NCK2 PREX2 PTPRJ SLC23A2 SLC7A11 TBC1D2B TGFB1I1 TWF1 USP14
Column: mmc4.xlsx-Overlap_26-mot-BP-Unnamed_0

Paper: PMC12351189
